Gene lists read by software from the paper's tables and supplementary files (Rummagene). Names were converted to human gene symbols, whatever the organism studied; row order is not kept.

Genes (18): ABCB1 ABCC1 ABCG2 APC ATP5F1A COX4I1 GAPDH HUWE1 LGR5 MYC NANOG NDUFB8 POU5F1 SDHB SIRT1 SOX2 TFAM UQCRC2
Column: 41420_2025_2731_MOESM1_ESM.docx-7-Antibody

Genes (5): GAPDH LGR5 NANOG POU5F1 SOX2
Column: 41420_2025_2731_MOESM2_ESM.pdf-0-HUWE1; 41420_2025_2731_MOESM2_ESM.pdf-9-HUWE1

Paper: PMC12500962
